Paper: PMC12542500
Gene lists read by software from the paper's tables and supplementary files (Rummagene). Names were converted to human gene symbols, whatever the organism studied; row order is not kept.

Column: skaf320.nxml-Table_2-Gene
Genes (34): GAPDH, IGFBP3, BAX, STAT5A, ABCG2, BCL2, ACSS1, SOCS2, TGFBR1, IGF1R, LTF, PPARD, TGFBR2, LALBA, PPARG, ACSS2, CCND1, TGFB1, SLC25A5, LEPR, PRLR, ACSL1, LEP, BDH1, PPARA, PRL, IGF1, SLC25A4, BCL2L1, SOCS3, ERBB4, ELF5, JAK2, IGFBP5
